Source: Rummagene, which extracts columns of genes from supplementary tables. Genes are given as human symbols even where the study used another organism, and not in the table's order.

Genes (19): BTG2, BTRC, CXCL1, EIF3A, S100A9, ISL1, GOLGA4, PAPOLA, GADD45B, HSPA1B, JUNB, AKAP9, SAR1A, LCN2, DNAJB1, ARC, GADD45G, WNK1, DDIT3
Column: v1.xml-Table_1-Fold_Change

Genes (16): EVI2A, CLEC4E, SPAST, AZIN1, TIMP4, LTF, HSPA1B, SAR1A, SELP, BMAL1, ISL1, THBS1, XDH, C3, MCF2L, CXCL1
Column: v1.xml-Table_2-Fold_Change

Genes (18): LCN2, CITED4, DNAJB1, KCNA5, DNAJB5, BCL2L1, HIPK3, TIMP4, IER3, GADD45G, DDIT3, IER5, S100A9, LGALS4, APOD, IFIT3, HOXB3, ZFP62
Column: v1.xml-Table_3-Fold_Change

Genes (12): IFIT3, FOXG1, ISL1, BTG2, ATF3, BTRC, CXCL1, GADD45B, THBS1, JUNB, ADAMTS1, BCAP31
Column: v1.xml-Table_4-Fold_Change

Genes (15): HOXB3, LGALS4, KCNJ4, C1QB, IFRD1, HIPK3, PAPOLA, IFIT3, MAP3K6, DNAJB4, ZFP62, CTSS, EVI2A, MCF2L, LCN2
Column: v1.xml-Table_5-Fold_Change

Paper: PMC2650511
